Gene lists read by software from the paper's tables and supplementary files (Rummagene). Names were converted to human gene symbols, whatever the organism studied; row order is not kept.

Genes (16): ADGRA2 ADGRF5 CELSR1 ADGRL2 ADGRG1 ADGRL4 ADGRG6 ADGRF1 ADGRG2 ADGRE1 ADGRG3 ADGRE5 ADGRA3 CELSR3 ADGRF4 ADGRB1
Column: v1.xml-Table_2-aGPCR

Genes (20): ADGRF5 ADGRG1 ADGRB2 ADGRA3 ADGRV1 ADGRA2 ADGRL3 ADGRL4 ADGRG3 ADGRA1 ADGRL2 ADGRG4 ADGRG6 CELSR1 ADGRE5 ADGRB3 ADGRF1 ADGRB1 CELSR2 CELSR3
Column: v1.xml-Table_3-aGPCR

Paper: PMC13604961
